Paper: PMC11568293 (part 2 of 4)
Gene lists read by software from the paper's tables and supplementary files (Rummagene). Names were converted to human gene symbols, whatever the organism studied; row order is not kept.

Column: 41598_2024_76573_MOESM1_ESM.xlsx-S8-Unnamed_7; 41598_2024_76573_MOESM1_ESM.xlsx-S12-Unnamed_1
Genes (1638): FOXR1, SPHK1, SGCZ, NUP58, ANKRD37, BHLHE40, NPHP1, DNAH7, KANK4, MASP1, DGKH, NDUFA2, L3HYPDH, LGALS12, GDI2, CPED1, FCRLB, RIMS1, TIPRL, TPGS2, CABP1, PPIH, GTF3C4, BOLA1, VEGFA, HILPDA, NCR1, MYPN, EFCAB5, VAT1, PTPN5, NDUFA6, SKIC2, RARA, TSPAN19, CRX, HEY1, PTPRE, GRID2, SLC25A23, LSAMP, TCP11L2, ACSF2, TINF2, STK36, COL5A2, GLE1, COL22A1, ABCC12, TMCO6, LDLRAP1, PPA2, STEAP2, SLC25A19, KALRN, OSTM1, TAF6, TAF1D, SPEF2, PARP14, TPGS1, TENT4B, SUMO2, MICALL1, PLD1, ODAM, PCDH7, CEP152, CORO1C, PCLO, RIMS2, ATP6V1G1, PDZD7, PCMT1, LTN1, CHAD, TSPAN32, ZFAND4, KLHDC10, ZC3H13, HNRNPM, DACT2, LHFPL2, MSLN, SCN4A, PDE4B, PTPN1, ZFHX4, CRB3, PLIN3, PLVAP, CDC26, UFSP2, TANGO6, HOMER3, SPTA1, GSKIP, RAB6A, LRP5, MNAT1, TGM5, FAM171B, INSIG1, MTMR4, ANO8, TMEM71, FHAD1, SETDB2, SLC30A1, LRP2BP, ADAMTS19, CMKLR2, PPARGC1A, LTA4H, MCFD2, ZNF451, CATSPERB, YTHDF1, CEP20, HTRA1, ABCA4, SLC26A4, ACADS, MLANA, COLEC12, SLC2A11, ASAH2, CIAO3, TMBIM1, CCDC57, INTS4, PIH1D2, PLA2G4A, IGFBP4, HLTF, ODF2, CSNK1G2, TOX, RASA2, THOC1, ATL3, TARBP2, PAK1, HMBOX1, BABAM2, RGS19, EFS, CACNA2D1, DENND1C, EPHX4, SDR16C5, NWD1, ABL1, GSK3B, SUMO1, ANGPTL6, DDI1, KIAA0825, GJA3, IL36R, FAM135B, MST1, SSMEM1, SYNE2, CARS2, FLRT2, INTS8, BTBD8, DNM2, RBX1, RC3H1, MIEF2, POP1, MYO18B, EPHA6, MMP17, BMPR2, CAPZB, HDAC9, TBXT, LRRK1, VRK1, RPAP2, CTBP1, GRB2, EIF3H, GRXCR2, CCDC112, PEX2, NUP43, IL17RA, IGFBP5, LRTM1, CACNA2D3, LY96, ELL3, STK10, DDX1, PP2D1, NDC1, BRAF, PDE1C, KAT2B, KCNK2, BICDL1, MORC1, SLA2, ZMYM4, SLC39A12, ATP11B, STON1, SMAP1, GPR152, GDF1, EIF3G, SKAP2, HTR6, UTP4, WDR54, POMP, PGAP3, RDH10, INO80B, CCDC63, IPO4, TGM7, CCL21, GAL3ST4, SCUBE1, NPRL3, RPH3A, RHBDD1, GNAQ, STRC, LARS1, PIRT, GPR45, DAAM2, HPS3, VCAN, ARHGAP18, TATDN1, BNC1, NAV2, RTTN, CPB2, EVC2, CERS1, TMEM70, TADA2A, MLXIP, CRMP1, NELL1, SLC35G2, PIEZO2, ARHGAP10, COPZ2, SMG6, GLMN, CWH43, SMIM15, RIT1, LIPC, TRIM37, TMEM51, CDC34, RCC2, ADGB, METAP1, ALK, SF3B1, NEDD8, NUP93, TRAF3, GMDS, KIF3C, ELL2, DCT, CLCF1, PLPPR3, FBN2, IQCK, SCYL3, LRRC1, ATM, TRPM6, EPS15, COPS6, UBR1, TBK1, FMO4, BLMH, RNF31, GNA14, COL14A1, DEFB110, CLNK, SCN9A, CHTF8, PI16, DAO, TP53INP1, LYSMD1, MTURN, IL11RA, CUL7, CBLB, ZNF500, HMGCR, TCERG1L, PRKACB, FOXN2, MCM3AP, MYBPC2, ASCL3, SLC8A1, ANKRD9, TICAM1, FAM13C, PTH2R, MAPK8, TNS3, DHDDS, EPG5, UBE2O, RORB, MIIP, PRKAG2, DNAJC5, HSPA4, MBOAT2, NMRAL1, MTCH1, GINS4, ARL1, FUT1, OSBPL9, FAM151A, RHBDL3, SLAMF7, CDC42BPB, KLHDC3, GGA3, SKIL, IFT57, MAN1C1, LELP1, BNC2, RAD9A, ZCCHC14, SI, TCTN3, SATB1, ARMC7, BOC, NT5E, DUSP12, TTC31, NFIL3, MYBBP1A, FBXL16, CNRIP1, AKR1C3, LIN28A, MAP1A, SYCE1, MEST, KHDRBS3, NIBAN3, RND2, INSYN2A, CDK2AP1, ITGA9, TGM2, COMMD2, ENOX1, FLII, IQUB, SETD9, ZNF521, SLIT3, UBE2W, PDZD2, MAP2K6, BAG4, ACAT1, EXOC4, LURAP1L, TTLL4, SHMT1, ANAPC5, MEA1, HEPACAM2, LRRCC1, WDR5B, SNCA, PPP1CA, NBEAL1, PRR27, CCDC34, KPNA1, RASAL2, LAPTM4B, UNC5D, FA2H, B9D2, RTEL1, FGD2, FMOD, ARID3C, IRF9, BRD3, ADAM28, DGKG, SOX9, AKIP1, CCDC62, HVCN1, CCNB2, PDXK, KCTD9, CBX1, SMIM3, DEGS2, SVIL, TECPR2, TMEM9B, GABRG2, USP3, MPHOSPH9, EPDR1, DLX1, EPS15L1, MRPL58, DLC1, USP6NL, EIF3I, ZCCHC10, PLA2G2F, KDR, OMG, SPCS3, LAMB1, PPP1R1C, SLC46A1, CNTLN, SULT6B1, TTC22, ARHGAP25, UTS2B, WWP1, SCFD2, STEAP1, SHC2, NR1I2, ACER2, KHDRBS1, MARCO, CSMD1, ADTRP, BTBD2, NISCH, RHOBTB3, BCAS3, OTOP1, SLC39A14, TMED6, YTHDC1, SFSWAP, TCF3, GRIFIN, ABCC3, MED17, ARID1A, NPBWR2, TP53BP1, SASH1, CARNS1, ABCG2, ADH1C, RNF213, STAT3, ARHGAP21, GMPR2, CMTM6, SAMD4A, PITPNM2, MYCBP2, CCDC15, SP2, SMDT1, RPS27, MTMR3, ERCC5, SLC16A5, FASTK, LRRIQ1, METTL18, PSTPIP1, PEAK1, CERCAM, IKZF2, GABRR1, UTP23, IKZF1, KRABD3, TTC39A, XYLB, WBP1, BMS1, TENM4, CNPY4, P2RX4, TMEM38A, PTPN14, RPL7, CNOT9, CALN1, SHC4, SIAE, PIGK, CCDC142, TBC1D10C, EP400, SPATA4, SF3B4, BEND7, SETMAR, ST3GAL6, COL4A4, TJP1, SIRT4, CHADL, METAP1D, AQP10, DMRTB1, DNAH6, RXRG, MARVELD2, PLAU, DCDC2B, FBXW7, MINAR2, SUCLA2, GLDN, TMEM132A, TRNT1, ALDH18A1, ATF7, DCAF6, ZSWIM2, CORO6, NMUR1, DFFA, AGXT2, ATXN1L, DENND2A, ATP10B, TSGA13, PGGT1B, CFAP58, SGMS2, FSTL5, MYH7, CCL19, SLC26A3, PRKD1, SPMAP2L, MCPH1, CRYM, SLC9C2, ACACA, GJB6, AGMO, CMKLR1, NIPAL2, CCDC78, NLRX1, DOCK10, ABCB9, IFT88, ZNF483, MLLT6, FAM162A, IDUA, ARID4A, TCTN1, ADRA1D, DOCK3, PER3, POC5, EZH1, BPNT2, ACTN1, SMAD1, PTP4A2, ARHGEF28, NDUFAF2, BOD1, FAM227B, DACH1, KDM2B, PKD2, TOP3A, DNAH11, ZFHX2, KLF17, ZCCHC7, CCDC93, WIPF2, TMEM132B, NRIP3, ACAA1, DOCK4, LCN15, PTGIS, USB1, SPTLC3, PLPP1, ACSL6, MANBA, HYOU1, ASIC3, CDCA2, ANKRD10, COBLL1, PCCA, ITLN2, FMO1, SNX25, ANK2, DENND6A, MED16, RBFOX1, MPO, PLPPR1, THSD4, LRP11, PAPSS2, TMEM234, ZKSCAN1, GJC3, TTLL9, UBL7, TRIM4, FBXL17, GLOD4, UNC13C, ANO4, SLC25A13, DLGAP5, CNTN1, COQ10B, SCAF11, THADA, HEPHL1, PPIP5K1, TASOR2, NBL1, CTTNBP2NL, ZNF3, MIF4GD, WWC2, HIPK3, CRYL1, HMOX2, ZNF207, RAB11FIP1, APC2, ZFHX3, EML1, PDIA5, MAPRE2, CXCR2, ST8SIA2, G2E3, STMN3, PRMT8, PPHLN1, SCP2, MGRN1, CRACR2A, MOCS3, TPD52, LEF1, UBAP2L, UBE2Q2, CCNE2, ORC1, P2RX7, KAT7, CCNY, PAPOLB, GCN1, ZFYVE28, AMACR, PCGF2, ZNF641, ENTPD1, ABCC10, ARHGAP30, MAPDA, HADH, MDP1, PPP1R21, SERPINC1, SSH1, ORC4, ATP1A3, MORC3, LATS1, HYDIN, KIAA0513, ALPL, TMTC4, SNCAIP, FGF9, PPTC7, YAE1, NELFE, HMBS, RUFY1, KLF14, TLK2, PHYHIPL, PTK6, SYNE1, JOSD2, CADM2, MCM7, ZMYND12, TMUB1, ZSWIM6, PAX5, KITLG, ANKRD40, TMPO, ABCF3, OGFOD2, IGFBP1, TOP2A, SLC4A2, CENPB, ARFIP1, TNFSF15, LEAP2, SPPL3, TLR4, IMPDH1, ING1, DNMT1, SMARCB1, TRIM24, SYNCRIP, DENND4C, MEX3D, COIL, PRPF6, BMP3, LAMTOR4, CIMIP4, ANKUB1, TYRP1, CSF2RB, FABP3, SACM1L, PCOLCE2, PTDSS1, LAMB4, ERLIN2, HLCS, ADCK2, CNTNAP2, GKN1, NCKAP5, STAT5A, LSS, IQCC, MYO5C, RAB11FIP2, JPT1, KLF3, EP300, ADAMTSL1, SHROOM1, POLR2M, AMN, UCKL1, CALD1, PI4K2B, HSF5, LCN6, TMOD4, SAMD10, NELL2, XPOT, GCNT1, ZDBF2, POLR3A, PXT1, FCGR1A, MTNR1A, CR2, CLDN8, TGFBRAP1, LLGL1, SUSD2, ULK1, DNAJA4, TRPM3, TTN, SWAP70, DERL3, VTN, SVOP, AFF4, MICOS10, AGBL2, ATP10D, TPK1, FKBP4, DPP6, SLC26A7, TYW2, PRDM2, ARID3B, MORN1, HAL, CATSPER2, FMN2, DTNB, GRK6, NXPH1, RUFY4, RASIP1, CEP72, GNRH1, CDADC1, GMPR, DOP1B, HYAL4, ZNF358, DDOST, ALDH1A2, CENPU, AGBL3, ZBTB46, GJD3, TCF12, KCNQ2, POC1A, SLC25A30, GGT5, TPD52L2, VWA8, LCMT2, ARHGAP29, GATAD2A, KSR2, PDCD11, FGFRL1, STRA8, TAF4B, CLDN11, BCL2L11, TRIP13, IBTK, C8A, CISD3, PPM1K, ZRANB1, COPS8, GASK1B, TTC7A, NAV3, POLK, CAVIN4, CLEC11A, ARL9, DNER, NFASC, ZCRB1, TUBGCP4, PLEKHG2, GPI, DOCK9, NARS1, ANLN, LSM12, AHI1, NDUFS4, CSN2, GPATCH8, FGF2, CRISP1, PROM1, CISH, SPTAN1, VPS18, RPS6, UTP20, THTPA, COL4A3, CRYBG3, SLC11A1, ZMYM2, CXCR1, ANKDD1B, ROS1, LRRFIP2, SRPK2, HMGN2, DGAT2, KLC4, PLEKHA7, MYO1E, GRM1, DTWD1, FAM186A, ZBTB37, LGALS3, ARHGEF26, GSDMB, FTCD, IGSF11, VPS11, ADCK1, GNAI1, NUP85, FAM117B, SLC45A2, PHETA2, PNKD, TCAP, KATNAL1, MAP3K12, PCSK4, NOC4L, SLC16A9, JTB, VSNL1, EIF3E, SNX14, GARIN5A, ITGA1, COL24A1, ALDH8A1, TNFSF10, SNX13, RCOR3, DEFB112, MYZAP, TESK2, PSME2, TWIST2, ZNF821, PM20D2, VTA1, TLN2, GREB1, NIBAN2, SFT2D1, FSIP1, DCUN1D4, BDNF, TMEM196, CAB39L, WDR41, SLC25A39, POLD1, ALG14, STK38, HIPK2, TMEFF1, PTK2, VPS13B, SLC25A4, CNTN5, SDCBP, VMA12, RPTN, ALG6, STARD3, GLIPR1, PTGR1, IL7R, SMCR8, SNRPD3, AP1M1, KNOP1, TTF2, TUBD1, AK5, TSSK4, FH, NDUFAF6, SMOX, ATF6, SEC24D, PRKCI, ACTR2, NDUFS1, ATP1A1, PIP4K2B, BEND6, ABCC6, TBC1D1, NR3C2, TAF5, DARS2, ARL14, EVI2B, GSTT2B, TMEM266, XRCC5, MYCBP, NAPG, TRMT10A, LRCH1, MB21D2, CNTN4, SDHD, PDPN, CINP, MALRD1, HAS3, CNOT4, SLC6A17, DNMT3A, TSPAN3, NNT, GAK, OPCML, DCBLD1, STRA6, PPP1R36, TOE1, UNC119B, USP14, ASPDH, CTNND1, NKX3-1, PKD1L3, GGH, SCG5, PLCE1, RASGRP1, PM20D1, FAM184A, MRM3, HBZ, SVOPL, ETV3L, POLR3B, RPP25, DIS3L2, REC8, AIG1, DLAT, PRSS57, OSBPL8, CADPS2, NUP210L, ABCG4, KIAA1549L, BMP5, FAM32A, METRN, TM9SF1, TMEM181, USH2A, AQP5, MYH11, CPVL, AP4E1, TSC1, IGDCC3, ZNF76, ADAMTS17, TULP4, CBLL1, CDKAL1, DOCK1, TMPRSS15, NAA15, ZGPAT, TCF20, PPP6R3, GPSM2, CALU, SCAPER, TUT4, CFAP99, ENGASE, MYO16, SELPLG, R3HDM4, KPNA6, GRB10, GLRA3, OPN1SW, ZNF385D, EN1, FHL2, PRUNE2, IFI35, METTL14, MRPS7, GKN2, VIL1, NRXN3, RCN2, ETV3, SNX1, DPM1, PLXNA4, ADAMTS2, MCCC2, RPL12, DDR2, HACD2, OPRL1, DDC, TG, FLT1, NECAP2, KCNH1, OTOGL, GLT1D1, ELAVL4, HIVEP3, KY, WSCD2, DLL4, TCEA2, TMEM65, OCIAD2, RER1, NFYC, PCBP2, PEX10, B4GALT4, CRHR1, ZNF831, PEX6, KIDINS220, RCC1L, PRR5L, SLC4A10, CTBP2, KMT2C, VPS26C, TNS1, RTN3, AGPAT2, ASB5, NPHS1, RAB37, AMHR2, MRPL39, MSI2, NKX2-6, ABLIM3, GARIN1B, KLHL9, PITPNC1, PSIP1, DVL3, ANTXR1, TTC6, EMID1, AP4M1, ARHGAP15, YOD1, PVRIG, NUCB2, TBC1D2, PPP2R5D, COPG2, COPE, TYW5, STAG3, TMEM39B, RNF43, SETD4, CIMAP1D, TXLNA, LRBA, SH2D1B, ISLR, GRID2IP, CCDC136, RANBP17, ALCAM, PID1, RNF34, PALMD, PLCD4, DDA1, CDIP1, ARHGEF33, RSPO2, ADAMTS3, ZDHHC14, FAM171A2, GRIA1, NT5M, UBE2T, RIPOR3, AQP2, MPZL2, ARIH1, NPAT, KCNQ4, TMEM101, DDX51, B4GALNT2, OTUD7A, CCDC126, SCAMP5, PANX1, CALCR, MYD88, TIMM8B, SYDE2, ING3, BBS10, IKBKE, OSGIN2, EYA4, CEP295, RTKN, ALDH1L2, TMIGD1, XPNPEP3, ATP8B1, NUCKS1, QRSL1, LZTS2, RFX2, TGFBI, CLDN14, DNAJC1, IDH3B, PGK2, GLIS3, RTP1, PKHD1L1, TMEM26, SNTB1, KIF5C, MBLAC1, FGF18, MARF1, VTI1A, ZMYND8, RRM2B, FHDC1, LRSAM1, SMURF2, NR2C2, CSMD3, APEH, CRBN, CDC6, ATXN1, SUSD1, OSER1, KLHL18, BIRC7, SGK1, MOCS1, MMP14, ITGB5, SEBOX, TMEM178B, ADAT3, SUMF1, MROH7, CAVIN3, DPYD, CFAP69, NDUFB9, GON4L, DOK6, NOXRED1, CCR7, KLF2, VPS37B, LDLRAD1, VPS4A, NUP160, COL6A6, GARIN1A, KCTD20, EXT1, WWC1, AARD, VIPAS39, KCNG1, IZUMO1, RAB32, BCAS1, CELF1, SV2A, SARM1, MAPKAPK3, ABCB8, LRP1B, GAREM1, SEMA4D, YTHDF3, MAP3K7CL, VSTM5, ARAP2, DICER1, SLC22A14, CABIN1, STON2, ANXA3, SETBP1, CAMKK2, VAT1L, CHCHD7, CNTFR, CTNNA2, CDC25B, RAB5A, CD6, ZBTB7C, TMC1, RAI14, CR1L, TET2, LGR4, ALPK2, PNMT, HIP1R, NTN4, NDUFB2, KCP, FUCA2, EFNA5, SERPING1, AP1G2, HAS1, RYR1, ZBBX, ZNF318, SLC15A3, KATNIP, MTCH2, PCGF6, DMXL2, TST, GPX7, ZCCHC17, CFLAR, HMCN1, SLC10A6, GTPBP3, RYR2, RRM1, GJB2, NBN, DAAM1, WDR7, MED23, CPLX1, ANTKMT, HERC1, GOT2, DENR, TERF2, PINK1, ADGRG6, PADI6, BMP2, TNS4, GLIS1, NGDN, PLXNA2, ADD1, CCDC180, EEF1B2, RAD17, AP1G1, P2RX3, GSR, DLK2, PRTFDC1, LMF1, GBE1, TOX2, PPP2CA, DPY19L4, MROH9, PPP1CC, DCTN1, MPZL3, LCK, HAGHL, NLRP13, ACOT11, ZC3HC1, DYNC2I2, CDR2L, DMRTC2, TBC1D5, MTMR6, MARCKSL1, OXSR1, NAGA, APAF1, LDAH, HNMT, KIF9, USP37, MDFIC, IGSF22, DPP10, PLEKHB1, CC2D2A, KBTBD11, PSMA8, TMEM130, HEMK1, PHF20L1, EPHB2, COL6A2, CDK14, TMEM209, HDAC1, PDE10A, ZDHHC20, SYBU, EFTUD2, RGS3, TRIQK, DTX3L, ATP8B4, AKAP7, ZC3H15, NAA16, RAB29, RFX7, TMCO1, UBE2H, TMEM59, CTIF, SPINK7, PAX7, PTPA, ADCY10, EBF4, MUC13, P2RY11, AZGP1, CEP290, HID1, RUNX2, PUS1, SYT11, ZNF135, GDF9, PSMB3, LRGUK, KCNH8, MICU2, ITGA2B, ZNF142, MALL, TMEM182, ENPEP, SFRP2, PTK7, NFIB, ITGB3BP, SLC22A2, KIAA0753, DTX4, GCSAML, SCFD1, ACOXL, PLAAT5, MYT1, CEP85L, CCDC85A, WDR91, KCTD2, UPF1, RRP36, DDX31, PLEKHM1, TOM1L2, NXN, TMEM140, PRR9, ARHGAP26, CREM, ATAD1, ASCC2, PYY, PF4, KDM4B, GRN, USP34, ITPR1, HAGH, CD300E, ICA1L, MRPL2, FLNC, LPO, PARD6B, SLC24A2, ITPRID1, FGF21, TMOD3, MLEC, CPXM1, SKI, SGTB, SMC6, FHIT, DCBLD2, PAX3, SPINK13, WDR17, FXYD4, GNAT3, RNF17, CHAF1B, CCT8L2, ZSCAN29, FIGNL1, DDX49, YBEY, SERPINB12, DISP1, SNTB2, SLC41A1, TSLIG3B, FNBP4, FLT4, LRRC66, EFNB2, BMP10, CCSER1, DDX10, SCAMP4, CDK5, UXS1, MKI67, SLC26A9, ASTN1, B4GALNT3, REEP6, ANKRD45, NAALADL2, CERT1, GC, INPP4B, BARHL1, VEZT, PARP16, KHDC4, SLC71A1, SOWAHA, FECH, GATAD2B, EDN3, PTPRQ, BRD7, ADGRF4, NF1, BRDT, CNTNAP1, EEF1A2, PDGFD, SMURF1, CHTF18, IGFALS, RAB35, TAC4, SLC17A5, DOCK5, DHX9, LCN8, SIGMAR1, GZMM, TMC2, KIF26A, SUCLG2, LATS2, IQGAP3, ERBIN, GALK2, UHMK1, CNTNAP5, CNGA4, BRCA1, DGKQ, STK24, TMEM163, NCOR2, TM6SF1, PPP2R2A, XPO1, GPR149, MAST3, ROBO2, C1QTNF1, DYRK1A, PHACTR1, NSMCE4A, CLMN, XPO4, KIFAP3, PLA2R1, AK8, TBX20, DNAJA3, CPNE1, POU2AF3, ARSG, CKMT1A, MYH15, IGFBP3, SLC46A3, NRIP1, IRF2, CREB3L4, SLC5A1, NDE1, KDM4C, RARS1, FGF7

Column: 41598_2024_76573_MOESM1_ESM.xlsx-S9-Unnamed_7; 41598_2024_76573_MOESM1_ESM.xlsx-S12-Unnamed_2
Genes (1941): MESD, FAM193A, ATP8B4, PAQR4, CFH, CLDN7, PIP4P2, LRRIQ3, ARPC3, OXSR1, VWA1, CNPY4, ZGPAT, RSPRY1, PUSL1, GARIN1B, ARHGAP26, RGS19, SORBS3, RNF38, EAF2, AKAP8, PTGES3, SLC5A3, PTDSS2, GFUS, EGFL7, GGT1, SLC52A2, ATP1B2, IFITM5, NSD1, PTPRK, TARBP2, ELOVL6, TOX, THOC7, PAPSS2, NT5C, SLC46A3, SLC22A1, CC2D1B, B3GNT4, DNAAF5, TNS4, PRKCA, SSBP2, ZMYM4, STX17, RNF4, SEMA3D, ATRAID, MAN2C1, BAG1, FBXL17, TNFAIP2, TBP, PAK1, MGAT4A, CMTM2, BRMS1L, ANKRD11, EGLN1, AHI1, CHAF1B, TOM1L1, MINDY2, LRIF1, SLBP, NBEA, LGSN, TP53, DNM3, PRR13, STK39, SYNJ2BP, CEMIP, OMD, ADCK2, TNFRSF6B, PELP1, PRDM2, MTMR14, FBXO39, PDE5A, GMEB2, SAMHD1, PPP1CB, DCUN1D5, MEIKIN, RAB39A, UPF3A, BARHL1, KCNB1, PTS, CCL21, HP1BP3, AIG1, LARP4, KEAP1, GSK3A, FAM53C, POC1A, OGN, CETN1, CACNA2D3, KLF2, RNASE2, ZSCAN29, MTAP, ATP6V1D, AKAP6, CAD, GPR17, VPS8, PLAG1, SLC13A5, IDUA, CLDN10, CPD, CSTF3, DOT1L, SPEM1, BIRC7, SLC44A2, MAGEL2, PRPF6, PKMYT1, MALL, PPP4C, BMP5, NOTCH3, SPP1, SYT8, PDS5B, GAK, MIMS1, SYT10, TMEM259, STON2, SPON2, ATXN7L1, DBF4, SF3A2, AKR1D1, OGFOD2, KAT2B, TRUB2, DDX43, ITGB3, SASH1, ONECUT3, ZNF3, INTS7, TMEM234, TLNRD1, LANCL2, PHF24, LRRC41, NDUFB3, ZNF25, GATD1, PROP1, CACNG5, KIF11, DNAJC1, WBP1L, DNAJA1, KRT71, SLC49A3, BMP2, DACH1, INO80, PIF1, SP1, NECAB3, PTK6, TMC2, TIGD5, TMEM175, CEP76, GABRG3, CHMP5, TSPO2, GARIN5A, RFX7, CFLAR, RCN2, ATG9B, KDM6B, TMEM87B, NR1H3, RIPOR1, STAG1, MICU1, CSK, WIPF2, CCDC106, RIBC2, MTFR2, ANO5, PDE10A, TESK1, KHDRBS1, CNOT9, PHYHIP, CNN2, SDF4, IPPK, EIF3I, GTF2I, NCAPG, IQUB, DDN, GPR132, CIMAP1A, DNAJB4, PLEKHJ1, LENG1, GJD3, TNNI1, MNS1, EXT2, SNN, C3, DUSP7, ZNF784, ZBTB46, SUCNR1, GNAQ, AQP11, CALY, KPNA6, XYLB, LHX8, TMEM192, IZUMO4, SIPA1, FBXO11, MLST8, NELFB, LEAP2, SNUPN, CORIN, LACTB2, PFN3, IGF2BP2, ROR2, EHBP1L1, ATP8B3, DDX10, TM2D2, MSL2, HADH, MKNK2, TM6SF1, AP2S1, CCDC138, DYNLT2B, AGMO, TM4SF19, NOC4L, NUCKS1, RAB3GAP2, WNK2, CHRNB1, PRKCZ, EBF4, ARL2BP, RPRD1A, ZCCHC10, CCDC180, PITPNM2, AADACL4, MRO, SSNA1, NEU3, SNX14, GBA2, PPM1K, ARHGEF4, LCK, NAT16, TCEA2, TP53BP1, PRSS22, SP3, HERC5, TXNDC11, SLC25A23, CERS3, STAB2, TNFRSF17, MOS, MBOAT2, PSD2, FAM168B, HHATL, FILIP1, KLF13, DNM1, FLYWCH1, NPBWR2, EMC10, ADD1, ADAM2, KCTD5, LRRC43, PLCG2, LRRC4B, GLDN, MED6, CTDNEP1, ERP44, TSGA10, ATOSB, DLK1, ETF1, HSF5, TXNRD3, COX5A, ACTR1A, IRF4, MRPL50, SIPA1L3, ARHGEF19, EHBP1, NAA38, ZNF181, CXCL8, IGF2, TNK1, FAM89B, BTBD2, LSP1, SLC71A2, SYNCRIP, ADRA1D, MTRF1, GAREM1, VIPR1, MRPL58, PTCH1, ATR, DLG1, TIA1, HOXC8, CFAP97, ASPDH, SPCS2, FAM13A, DCDC2B, SLC2A4, PSD, FRMPD1, CABIN1, HNF4G, TMEM62, SMAD7, TRAPPC8, RIIAD1, PRKD1, STK11, KRABD2, STOML2, NSUN4, MPDU1, SFT2D1, ACADVL, OPRL1, NFX1, YBX2, PARD6A, RBPMS2, TMCC1, TMEM243, SHBG, CISD2, RPL13A, ATP6V0D1, IRX4, ZNF189, GPR155, QRFP, THAP2, DMTF1, TSPAN4, LKAAEAR1, RASGRP1, SLTM, IL18, CCT8L2, XRCC4, DMRTA2, CTCF, ZNF133, MAB21L1, FAM180A, NKTR, FARP2, MORC3, LPGAT1, SERPINE1, TSHB, RANBP1, CEP78, TMEM107, ZNF746, LGALS3, CACNG4, AP4M1, CPNE9, FCGR1A, UBQLN1, SVOPL, EDN3, IL4R, PDLIM7, CATIP, CCDC107, ELP5, TSLIG3B, LATS2, TRAF7, CLEC16A, FAM167B, RAB2B, ZDHHC2, KIF26A, RARA, SBF2, MSMP, MIDN, ANKRD65, GARIN1A, MAN1A2, MARCKSL1, MICAL3, CROCC2, ATP5PD, CXCR2, ME1, BOLA1, ZCCHC8, JMJD1C, MLLT10, SLIT2, CSRP1, GPR37L1, STARD4, CPT1B, APC2, GNE, HOXC12, MED9, PDE12, CHADL, RRM2B, INO80E, AP3D1, POLR2M, CEP120, CRPPA, KRT74, SOX15, REXO1, KBTBD7, HES7, GRIFIN, RECK, SAMD11, SLC14A1, PCSK4, KLF3, LTBP3, IGFBP4, STAB1, DVL2, SENP6, TMEM95, FAM229A, PRUNE2, BLOC1S1, ARHGAP19, GBF1, STK36, EIF2S1, TPPP, B3GAT1, CHN2, PRTG, CAB39L, CALCB, HELLS, PCBP2, PLEKHA2, TMEM256, RXFP2, HLTF, TRH, TDRD9, SLC25A4, BCL11A, S1PR5, ZBTB4, ZC3H6, EFNA2, SV2A, SMC1B, MKLN1, SUSD3, TMEM278, MAGI2, FGF2, HPSE, SMU1, MYZAP, BOK, RHOD, LIMS2, PFAS, PRKACB, PPP2R2A, RNF43, ZCCHC9, SLAMF1, MALRD1, NELL2, NUDT6, ZNF704, OAS2, U2AF2, SLC35A4, SH3GL3, MYO3B, C1QTNF6, GPR157, GARIN2, ARRDC1, IRF2BP2, EPN1, ZNF317, CA10, KTI12, NPC1, MRPS6, PYCR3, DCAF6, IGF2R, VWA5B2, GOLGA2, ZC3H13, PRRG2, CLCN2, NEURL4, KLHL2, CFAP74, GPC5, DDX51, AKAP8L, FAF1, RNPEP, STXBP5L, ATRNL1, HEPACAM2, UBR5, KRI1, SLC9B1, NDUFA5, RAB6A, IFT46, TREML1, PAQR3, SMIM15, CYP1A1, AGBL4, BRD9, NT5DC2, SUPT16H, DUS2, PUS10, IQCB1, TC2N, GNB1, CCDC57, TRIM67, CCNL2, DLX1, CD151, POLR2E, CDH9, COPS6, SUSD2, KCTD11, ALOX15B, COPG2, TRAM1, RBL1, ZG16B, MANEA, PLPPR1, CAPN13, SCAMP4, MCM7, HIPK3, MAP2K2, ITGB4, PSMD13, TDRD7, CNTLN, RELN, CERT1, ANKRD17, SYCP1, YTHDC1, SSTR3, CIRBP, DBN1, RIOK3, NRXN1, TIMM17A, CDKL2, TMEM64, DLG4, SPI1, MTHFD2L, INPPL1, RNF125, PDGFD, PLEKHB1, TMEM121, UBE2D4, BRAF, B4GALT1, GTF2A1, TTC23, NAV1, HOXC5, CBFA2T2, SUFU, SLC34A3, ALDH1A2, TIPE3, TADA3, PCDH17, DIS3L2, ADAMTS7, CCDC152, LRRC71, ZDHHC8, COL6A2, ABI2, ASB16, HIBCH, CCL28, WIZ, TMEM25, DRAM2, NUP58, VGF, HOXC10, DNAJB5, DLX2, ARMC7, SLC25A35, EPDR1, NSD2, GALNT12, GUCD1, NF1, HERC4, PRM3, IL36R, CHKB, SV2B, HAO1, TRIM37, EPHX3, PAX5, POLR2H, PLA2G6, CATSPERB, CELF3, PLD4, SLC22A2, TSTD2, ZNF280D, HSPA6, CCDC166, PPP2R3A, TSSC4, MAEA, PLA2G2F, TULP4, HTRA1, SLC11A1, USO1, ABLIM3, GINS4, EIF4A1, MRPS25, XRRA1, BRICD5, FCGR3A, CCIN, TECPR2, CHRD, POLD1, PSMG2, CD70, TUBGCP2, IPO9, GAS6, RC3H1, KLF16, ARHGAP15, COG2, GAMT, RFPL4A, ATG4B, RAD54L2, COL24A1, PARL, PIAS1, DOC2A, KIF3A, CCSER1, SUGCT, GKAP1, SOX30, UGT2B7, ANO9, GNAO1, NBEAL1, PALS1, RNPC3, TUBGCP4, PODXL, IFT81, TMC4, CALD1, ARHGEF15, RPL14, LY6K, TRMT10B, ZNF526, ADAMTSL5, CIMIP2B, TBX6, SRBD1, UBE3A, RANBP2, HSD11B2, SPINK13, PIGK, PKD2, NDUFB2, FCGRT, PCNX3, POLR3B, UFL1, ARVCF, ALG3, TREM1, UVSSA, DGCR8, DHX29, RANGAP1, BOP1, EIF4EBP3, ITPR1, AQP7, PCCB, KPNB1, HSF1, CD63, B3GNT8, P2RX4, MAMDC4, SFT2D2, FXYD4, SH2D5, DAZAP1, PLPP1, FPGT, DCAF10, SUDS3, MIB2, TMEM88, PANX1, GNA14, OARD1, TAF6, FBLN7, UBE2J2, TSSK3, PLA2G5, RICTOR, SLC41A3, SCAF11, SFT2D3, MAP3K2, UBE2D1, NNT, HSPD1, MRPL41, TMEM129, ANK2, KLHL1, ZXDC, FBXO4, SGPP1, INTS11, BNIP3L, KATNAL1, FRAT2, FAM13C, CYLC2, VPS33A, RABGAP1L, FSIP2, CTSK, DMAC2, MROH2B, FNBP1L, WBP2, CALCR, CDH18, DOCK3, RPS15, KNTC1, PANK2, RPAP2, RNH1, JAK2, CBARP, DPH7, B3GALT6, LCNL1, G3BP2, LEF1, WIF1, ARCN1, IWS1, PPCDC, NELFA, TOMT, PLSCR3, CHAMP1, EFCAB13, DENND6A, EGF, MRPL20, TPD52L2, GLMN, EPHA2, EIF4G1, ADAM9, TEAD1, NR4A3, SIGMAR1, PGP, FGFR3, RCL1, CDC6, ZNF215, CDR2L, SHISA4, FRAT1, UNC50, DNAH2, CARMIL2, VEGFC, OXT, KDM4C, GTF3C4, GALNT11, SDHA, EXOC3L4, NADK, CTC1, MGLL, GAN, SOCS1, SLC8B1, MRPS26, POMP, GRK2, RDH10, CAMLG, GSPT1, WASHC3, LINGO4, SHB, PLEKHA1, RPGRIP1, FYTTD1, SNED1, GUCY2D, AGPAT2, HMGCR, DYNLL2, GMDS, RSPH14, TEX10, TIPRL, ITCH, DEPDC1B, SAXO2, DNAJB14, H2AZ1, MAP3K11, COMMD4, KPNA3, PNPLA2, CDADC1, PRKAG1, CDK5, OPN1SW, SPAG16, USP16, GABARAP, CATSPERT, TBXT, ELF3, ACD, PGRMC2, SLC9A8, AGRP, GRM2, BMP2K, ZNF484, EXOC6B, RNF180, GRID2, SLC5A6, CNOT3, POLR2A, RCOR1, SWI5, EFEMP1, DHH, PHF23, FGF11, GPN3, SERPINC1, TMIGD1, IFI44, FBXL15, OAZ3, SIGLEC15, RPLP2, TEX12, PNPLA7, ZC3H7B, LARP1B, NPFF, ZCRB1, LNX2, TUT4, ZFYVE9, LDLRAD4, PPP2R5E, MED17, MBD1, TNNI2, PCTP, ITGA7, TSPAN2, YTHDF1, BST1, METAP1D, KLHL20, ANKRD29, AURKAIP1, AASDHPPT, COL19A1, CIMIP2A, ZSWIM2, PRPF18, TRMT11, SLC39A14, DGKQ, DGKG, RANBP10, GNAL, MTMR9, PLK5, LGI3, ZC3H8, SH2B2, HES2, SDHAF4, KCNQ2, CCDC171, DPP8, PICALM, MICU2, KITLG, BTF3L4, KREMEN2, SLC9A3, BSDC1, SCAMP5, NINJ1, TAF1D, LRCH3, PCGF3, CAMK2N2, OCA2, AK8, NTAQ1, WDR36, TMEM232, HLF, GPX7, HPSE2, PIWIL2, PPP3CC, EEF1A2, SH3GLB1, FLT4, SPG7, SLC9C2, PHTF2, CROT, RASGRF2, RIC8A, EDAR, CPLX1, SLC68A1, NRDE2, SENP3, ZKSCAN1, CHST12, GTF2IRD1, ATF7, CPSF1, MYL1, GDPD3, TREM2, NCOA1, ELOB, MTMR4, LMAN1L, SPRTN, FGFR4, TNFAIP3, RSBN1L, PAFAH1B3, SMOX, DHX9, TBKBP1, RPP25, FASTK, CREB3L2, KCNK7, USP15, KMT2D, ZNF280B, MATN1, MAPK4, NCAM2, HACD3, SCRT1, RORC, ANXA10, NIBAN2, SPAG6, CEP72, SEC24A, RNF17, CHRNA4, VKORC1L1, ZFC3H1, COQ10B, TNNT2, SGO1, TPM2, NDN, P2RX7, ZFPM1, CHD3, FIZ1, CRB3, HS3ST2, NFIB, FBXO16, USP37, TMEM8B, SGCZ, CLNS1A, CDCA4, SPRED1, PUM2, EVI2B, PEMT, BCO2, TXLNA, ZSWIM6, CLPB, ZNF831, MYBPC2, ABCA7, EXD3, DUSP22, CHD8, CPTP, GDF9, TREML2, RASD1, IMP3, RANBP6, SIT1, UNK, RBPMS, CHMP7, CENPP, PDCD2, GGT5, HOXC4, RTN4R, ZNF644, GUCY1A2, ACAP3, VIL1, OTX1, TOP2A, WNT8A, KANK4, PLLP, EVI2A, PERM1, SANBR, DICER1, LRIG1, MADD, SLC4A1, CMIP, MTF2, IGSF10, TFPT, CDK14, SPINK4, FGF18, PEAR1, NOL8, ZNF596, RSPH1, TPRN, FAAP20, PDE6B, BNC1, ABCB8, LAMTOR3, EXOC8, NDRG2, PCSK2, NOP56, ADCK5, SKOR1, CA9, EBPL, CMC1, CNTROB, ATP2A2, SLC35F2, DPEP2, DHRS7, DBNL, ABCB9, SPAG8, KLHL17, LCORL, AGTPBP1, DDIAS, FAM219B, ADAD1, MCM2, CDHR3, SYN2, ZNF664, TNFRSF11A, MEX3B, NDEL1, FIBCD1, DNAJC5, TXNRD2, GABRA5, INPP4A, WRAP53, ARPIN, ALKBH8, EPS8L2, ATAD2, DIABLO, TTLL4, ATAD1, ATP5MC2, POLR3D, NDUFS7, UHMK1, AMH, DNAJB8, HOXC11, SLC39A4, TLCD3B, PPARGC1A, PIGY, CD68, TNFSF13, RCN3, NEIL1, CAMK1, GRK5, DDX28, HDAC1, USP34, DZANK1, GMPR, KMT2C, GABRD, KALRN, MAPK8IP2, GPR108, CALU, BFSP1, AHNAK2, SKI, DTL, CPB2, ZNF777, KHDRBS2, ITGB1, EDF1, FXR1, LCMT2, HACD4, HIRIP3, ARFRP1, GNAZ, CUL3, ANAPC15, AP1M2, TMEM100, RUSC2, ILF3, IL6, ZNF623, TSGA13, ARHGEF39, DCAF16, H3-3A, HILPDA, KCNT2, PAPPA2, HS2ST1, ARL4D, BRPF1, MPC2, LGALS12, THEM4, VSNL1, SIM1, TNP2, LRSAM1, RELA, HSPA4, OAS1, PRCP, NQO2, EXOSC3, NDUFAF2, DNAJC19, RAPSN, ANAPC4, CCR7, IKZF1, NUP85, SENP2, SLC41A1, CSNK1G2, ARHGAP20, GBE1, NOSIP, SPIB, PNKD, ARL6IP4, RPL26, SKA1, CR1L, SCYL1, DAPP1, EXOC3, DNAJC14, POLK, TMEM203, TALDO1, TCP11L2, TMEM210, RNPS1, ALDH1L1, RDH5, CRYM, AKR1C3, APOBEC2, NT5E, SLC30A3, PTPN2, RAD54L, ABL1, ATAD3A, SYT2, MRPS24, CCDC150, PRKG2, CLTB, FXR2, TRIP13, SLC44A5, PRPF31, TBC1D2B, CCDC7, PKD2L2, MAP3K12, CHCHD7, FZD3, GNPAT, BTBD16, MOB3A, ZNF619, UBTF, KATNIP, KCNH2, PEX13, BCR, JPT1, MSH6, TCF12, CFAP100, EID2, ORC4, FAM221B, HAS1, ASIC3, MAP6D1, LAPTM5, CMTM3, DDX31, PPHLN1, SBNO2, PIGO, KCNAB3, SERPINB10, SFTPC, NRIP1, LETM1, BRD10, UNC13B, SAT2, SCGB1C1, RPS11, HINT2, PGGHG, ABHD16B, GPR161, CIZ1, STRN4, XPO4, SLC39A13, CCDC13, GLI3, CCDC136, CD72, RALGAPA1, TMEM184B, F12, HOXC6, UBXN7, NFYA, ADAMTSL3, CUX1, EEF1D, SPDEF, RTEL1, EFNB3, CUL5, FBXO42, TSEN34, KMT2A, GFI1, INTS2, CREB3, RELCH, SIRT3, CEP170B, ZNF354A, TRAF2, SMTNL2, MSRB3, CDC14B, GPS2, NDUFA3, CD81, PTPN9, CFAP161, TH, SSU72, ANKRD45, REEP2, PLEKHO2, MAPDA, RSRC2, MAPK3, VSTM5, AHRR, PYURF, SLC22A14, ADAM19, SRA1, CAMTA1, ACOT7, TTYH3, LMBR1L, OSBPL8, TMEM38B, EIF4G3, NSMF, TNRC6B, NEXN, B4GALNT4, TYW5, SH3TC2, ACAP1, ATG4D, STXBP6, ADAT3, UROC1, MCC, FAM131A, SOX18, CFAP77, GRIA4, UNC5CL, EHMT1, RASA3, SLC25A40, CEPT1, TMOD1, TMEM240, SLC25A22, COL20A1, SEL1L, C6, LAP3, KCTD2, CUEDC2, MYH10, IL2, DDX46, AURKB, UBE2T, KSR1, CLTA, RPL7, ADAMTSL1, SERGEF, THAP4, STMN3, SH3BP2, TFCP2L1, SYCE3, FLYWCH2, THEM5, ALX4, ZBTB7A, CASKIN1, SCNN1D, ACOT12, KRT72, ZBTB47, DEDD2, PPM1A, AADACL3, RNF25, SFMBT1, CREB3L3, CDC16, ALOX12B, RABL6, CTDSP1, SYT12, GDF11, LARP7, ZPBP, SELENOP, HID1, CDC25C, STK25, MAVS, METTL17, MEX3D, CPED1, NDOR1, NPEPPS, ARL8A, CYP17A1, MELK, DMRT2, BLTP1, ORC1, H3-3B, PWWP2B, ATXN7L3, BAZ2A, LFNG, TNFSF12, CMTM4, FAM20C, ORMDL2, KLHDC7B, TUBB4A, TRAPPC1, HEPHL1, MAPK6, YPEL3, MMP23B, EXOC2, IL21R, GSK3B, SETD2, SKIDA1, ABHD17A, SLC16A5, WBP4, CCT8, ERICH4, LGR5, CEACAM18, CAMK4, SUMO2, ARHGEF11, PLA2G10, CLIC6, MRPL9, NFATC3, MEST, HTRA4, AFG2A, C2CD4D, BCLAF1, SRMS, ANKS1B, CYFIP1, TUSC3, N4BP2L2, ATXN7, GOLGA7, NPHP1, IDE, ARHGAP45, RHEBL1, EFCAB3, POLR1A, IL11RA, AFF4, ALDH1A3, CDKN2B, ARNT, GYG1, NKX2-1, ANAPC2, TRIQK, HOXC9, NOTCH1, NSMCE1, KIFAP3, SLC4A2, CDKN2D, CCDC28B, PIAS4, FAM184B, B4GALT7, NISCH, AFDN, VPS13A, CBLB, TEX264, OGG1, SLC9C1, PRR12, ECE2, VPS37B, JOSD2, OTOP3, BCAR3, MROH1, TMEM39B, KIF27, TBC1D12, PLCD4, TEX9, DEFB134, SCAPER, BAIAP2L2, SS18L2, NLRP6, FKRP, FAM13B, GALK1, DRAM1, EEFSEC, SARNP, CEP192, EIF5A, PLAAT5, SOCS2, NR2C2, PCYOX1, TANGO2, AK3, TDRKH, TAC4, KIF9, ZCCHC4, ECE1, AP1S1, ZNRD2, UPB1, AGBL3, FOXC1, ERCC6L2, TNFSF9, ARID2, SPOPL, XAF1, HERC3, RAB3GAP1, CARD19, GATA2, POPDC3, ENKD1, EPS15L1, SLC25A26, ADAM32, NPR2, DENND1C, RASA2, MORF4L1, CXCR1, ECI1, ARPC4, FLT1, E4F1, GALT, DNASE1L2, LEMD3, GCNT1, LIME1, SAMD10, PRR7, HELQ, UQCRH, KIF25, CHID1, UNC13D, BEND7, PLEKHN1, EMC2, PTPRA, ARF4, KAT7, KLHL40, EVI5, PSMC3, PHYHIPL, SPRED2, MBOAT7, ANAPC7, LRTM1, EML5, ATP5F1B, OMG, PIGG, ADCY10, RAB26, TRPM7, CEND1, SENP7, ALOXE3, ZC3H7A, RGP1, CENPC, GFOD2, GLIPR2, UCKL1, IFI44L, SPDYA, BARX2, UMPS, DGAT1, SNX29, TMUB2, NOC2L, PPDPF, BORCS6, ALDOA, IARS1, RFX3, VEGFA, ZNF581, HIP1R, MTMR6, CKMT2, TMPRSS4, ERF, CP, RAB29, ESPN, SMG6, ACVR2A, PSMD2, RNF224, ACADL, DMXL2, APBB3, RNF213, CD53, DTX4, BICD2, TBX19, SLC1A5, HPS3, SPPL2A, SNRPD3, TXNDC12, NECTIN3, GSDMD, IL2RB, HOXC13, CAMKK2, GRM8, FAF2, NAA25, SLC13A4, MAN2B2, GPR52, PLA2G2C, KLF15, WDPCP, PAIP1, UBASH3A, IDH3B, GCC2, TMEM116, EP400, PRDX6, BLTP3B, GTF3C3, KDM3B, GUSB, KCNH5, MAPKAPK5, HERC6, KBTBD3, CEP295, NAP1L5, COLEC12, LYSMD4, PLA2G2D, ZMYND19, XRN2, MTREX, DLGAP5, GLRA3, ASH1L, GHR, SLC39A2, ZCCHC7, SIGIRR, ZDHHC17, AGRN, SH2D1B, NFKB1, ZNF524, GPBP1, ASAP2, MBLAC1, MYBPC3, GNRH2, AP4E1, TOX4, PSMB1, FAM135A, RHOBTB2, FAM111B, ZNF142, BFAR, INSM2, BICDL2, REEP6, FGFRL1, ALKBH3, GLYATL2, RBM46, NFKB2, INSL6, FUBP1, DVL1, ALB, C1QTNF12, GLIS1, ATG5, XKR5, ODF4, KDR, LIN9, RPH3A, KDM2A, BRIP1, ISG15, TAOK3, IFITM10, CIC, YEATS2, RNF138, KIZ, SLC37A1, FAM186A, MLXIP, RPS9, ZC3H14, PHOX2A, CTSV, MXRA8, UBR1, ARRB2, ERP29, VAMP2, TMCO5A, PER1, CCL27, ARFGAP1, SCYL3, PSME3IP1, DNAH12, SLC35G6, MAFF, ATP5ME, PSIP1, EIF2S2, VPS13B, ZNF512B, ARID1B, NOS3, FBXL18, AMER3, CYP2E1, P4HA1, ATP5F1D, TECRL, PRSS27, ANKRD9, SLC25A46, SETDB2, RNF11, HNRNPF, CCL19, PKD1, PCBP1, KCNQ1, DMRTA1, AGXT, SLC34A1, LIMS1, FXN, SCRN3, CDKN2C, PDSS2, SIN3A, RALY, MROH6, CTNNA1, AMHR2, TNS1, SFXN2, SLC25A51, SHCBP1L, SLC2A5, PKP3, CXXC1, GPX4, FGF9, ABCF3, RSF1, FLT3LG, IQCC, NRG2, TLN1, PSMC1, ABCG2, XRN1, GRK6, BMP1, FYB1, CCDC83, ZNF418, TMT1B, CMTM1, RANGRF, RNF24, RNF208, ADSL, TSPAN8, KRT5, SEC22C, RUFY4, BET1L, ALDH2, CTBP1, IL1R1, PDCD6, NLGN2, TRIM24, CPLANE2, ADAM29, SPTLC1, SUMF1, FRMD8, HYCC2, TRMT2A, MICU3, EGR1, MYO7B, ENDOV, TERT, MSH3, MED28, THPO, MGAT4C, IL17REL
